Paper: PMC5106785
Gene lists read by software from the paper's tables and supplementary files (Rummagene). Names were converted to human gene symbols, whatever the organism studied; row order is not kept.

Column: 12864_2016_3252_MOESM10_ESM.xlsx-Table-Unnamed_1
Genes (12): EGFL7, R3HDM1, PANK3, SMC4, MAP2K4, HUWE1, CTDSP2, MCM7, PTK2, ZRANB2, CTDSPL, NFYC
